Paper: PMC10060209
Source: Rummagene, which extracts columns of genes from supplementary tables. Genes are given as human symbols even where the study used another organism, and not in the table's order.

Column: 41598_2023_32276_MOESM3_ESM.xlsx-gene_sets-macrophage_monocyte
Caption: We used the immune expression signatures ("macrophage/monocyte"**2**)  Supplementary Information 3
Genes (111): ADA2 ADCY7 ALOX5AP AMPD3 APOC1 APOE ARHGAP15 ARHGAP45 ARRB2 B2M BTK C1orf54 C3AR1 CASP1 CCL2 CCL5 CCRL2 CD163 CD33 CD48 CD52 CD53 CD84 CD86 CD8A CELF2 CORO1A CPVL CSF1R CTSC CTSL CTSS CXCR4 CYBB CYTIP DAPK1 DOCK2 EVI2A EVI2B FCER1G FCGR1A FCGR2A FCGR2B FCGR3A FGL2 FGR FLI1 FMNL1 FNBP1 FPR3 FYB1 GIMAP4 GNPTAB GPNMB HCK HCLS1 HLA-DMA HLA-DRB1 IFI16 IFI30 IKZF1 IL10RA IL18 IL7R IRAG2 ITGB2 LAIR1 LAPTM5 LCP1 LCP2 LHFPL2 LILRB4 LST1 LY86 LYN LYZ MERTK MNDA MPP1 MSN MYO1F NCF2 NCKAP1L NPC2 NPL OSBPL3 PIK3CG PLCG2 PLEK PTPRC RASSF2 RASSF4 RNASE6 RUBCNL RUNX3 SAMHD1 SAMSN1 SELL SELPLG SH2B3 SLC1A3 SLC7A7 SP140 SYK TBXAS1 TLR2 TNFAIP3 TNFRSF1B TNFSF13B VSIG4 WIPF1

Column: 41598_2023_32276_MOESM3_ESM.xlsx-gene_sets-IFN-γ_response
Caption: We used the immune expression signatures ("macrophage/monocyte"**2**)  Supplementary Information 3
Genes (62): ADAR ATP6V0B BAG1 BAK1 BBC3 BST2 BTG1 C1S CASP8 CEBPD COL16A1 CSRP3 CYCS EIF2B1 ELK4 EPS15 FAS FOSL1 GBP1 HADH HADHB HIF3A HLA-A HLA-B HLA-E ICAM1 IFI35 IFIT3 IFITM1 IL15RA IL6 IRF1 ISG15 MAP3K10 NMI PARP1 PHLDA1 PLOD2 PMAIP1 PML PPP3CA PRAME PSMB10 PSMB8 PSME1 PYHIN1 RBBP4 RHOC SDCBP SF3A1 SKP1 SRP9 SRSF2 STAT1 TAP1 TAS2R5 TEAD4 TRIM21 VAT1 VEGFC XRCC6 ZFP36L2

Column: 41598_2023_32276_MOESM3_ESM.xlsx-gene_sets-ECM_Dve_immune
Caption: We used the immune expression signatures ("macrophage/monocyte"**2**)  Supplementary Information 3
Genes (108): ABCA8 ACACB ACKR1 ADAMTS5 ADH1B ADIPOQ AKR1C2 ANK2 AOC3 APOD ASPA BHMT2 C6 C7 CAV2 CCN5 CD36 CDO1 CFD CH25H CHL1 CHRDL1 CIDEA CIDEC CLDN5 CLDN8 CMA1 CNN1 COL17A1 CXCL2 DPT EDNRB EGR3 ELN FABP4 FCER1A FHL1 FMO2 FOSB FXYD1 GHR GPC3 GPD1 GSPT2 GYG2 HLF HOXA10 HOXA5 HOXA7 HOXA9 HTR2B IGF1 IL33 IL6 ITGA7 ITM2A JAM2 LAMA2 LEP LPL LYVE1 MAB21L1 MAOA MATN2 MECOM MEOX1 MEOX2 MFAP4 MME MMRN2 MT1M MYH11 NTRK2 OGN OPRPN OXTR PCK1 PCOLCE2 PDE1A PDE2A PDGFD PDK4 PID1 PLA2G2A PLIN1 PPARG PPP1R1A PROS1 PTN RBMS3 RBP4 RERGL S100B SEMA3G SOCS2 SORBS1 SPRY2 TAC1 TCIM TESC TF TGFBR3 THBS4 TIMP4 TSPAN7 VEGFD WIF1 ZBTB16

Column: 41598_2023_32276_MOESM3_ESM.xlsx-gene_sets-lymphocyte_activation
Caption: We used the immune expression signatures ("macrophage/monocyte"**2**)  Supplementary Information 3
Genes (81): AIM2 BANK1 BCL11B CCDC69 CCL19 CCR2 CCR7 CD19 CD2 CD247 CD27 CD37 CD3G CD52 CD69 CD7 CD79A CD8A CD96 CRTAM CTSW CXCL13 CXCL9 CYTIP DOCK10 DOCK2 EVI2B FCN1 FLI1 FYB1 GIMAP6 GPR171 GPR18 GZMA GZMB GZMK ICOS IL21R IL2RB IL2RG IL7R IPCEF1 IRAG2 ITGA4 ITK JCHAIN KLRB1 KLRK1 LAX1 LCK LGALS2 LTB MS4A1 NCF4 P2RY14 PLAC8 PLCL2 POU2AF1 PPP1R16B PRF1 PRKCB PSTPIP1 PTGDS PTPRC PTPRCAP RHOF RIPOR2 SELL SEMA4D SH2D1A SIRPG SLAMF1 SP140 STAP1 TCL1A TNFRSF17 TNFRSF1B TRAF3IP3 TRAT1 UBASH3A VNN2

Column: 41598_2023_32276_MOESM3_ESM.xlsx-gene_sets-IL12_response
Caption: We used the immune expression signatures ("macrophage/monocyte"**2**)  Supplementary Information 3
Genes (23): CCR5 CD247 CD3D CD3E CD3G CXCR3 ETV5 IFNG IL12A IL12B IL12RB1 IL12RB2 IL18 IL18R1 JAK2 JUN MAP2K6 MAPK14 MAPK8 STAT4 TRA TRB TYK2

Column: 41598_2023_32276_MOESM3_ESM.xlsx-gene_sets-TGF-β_response
Caption: We used the immune expression signatures ("macrophage/monocyte"**2**)  Supplementary Information 3
Genes (80): ADAM9 ARHGAP1 ARHGDIA BSG CD44 CD59 CDH6 COL16A1 COL1A2 COL3A1 COL6A1 COL6A3 COL8A1 CTNNA1 CTNNB1 DSP DVL1 DVL3 EFNA5 EPHA2 EPHB2 EPHB3 EPHB4 FGD1 FN1 HSPG2 ICAM1 IGF2R IGFBP2 IGFBP3 IGFBP4 IGFBP5 ITGA3 ITGA4 ITGA5 ITGB2 ITGB3 ITGB5 ITGB8 JUP LAMA4 LAMB1 LRP1 LRRC17 MARCKSL1 MMP1 MMP11 MMP14 MMP17 MMP19 MMP2 MMP3 MTA1 NEO1 NID1 NOTCH2 PAK1 PAK2 PLAT PXN RAC1 RHOA RHOB RHOG RHOQ RND3 SEMA3F SERPINE1 SMO SPARC TCF7L2 THBS1 THBS2 TIMP1 TNC TNFRSF1A VCAN WNT2B WNT8B ZYX
